Paper: PMC13589143 (part 1 of 2)
Source: Rummagene, which extracts columns of genes from supplementary tables. Genes are given as human symbols even where the study used another organism, and not in the table's order.

Column: mmc4.xlsx-Master_Gene_List-Gene_Name
Genes (1059): CA9, RHAG, SALL3, TINAG, PJVK, PPARA, ACSBG2, UCN3, CHLSN, CYSTM1, CENPA, IGLL1, FMO3, CHRNA6, KPNB1, IL10, DDX4, SLC34A2, GTSE1, GPR142, MMP7, DCXR, NOS2, DDTL, GPR158, TMEM82, AMN, AXDND1, CBR3, PECR, PRC1, RHOV, SLC4A4, TOX3, HESX1, NEUROD6, SUCNR1, SLC16A3, MINAR1, ACSL1, APTX, MID1, KIF4B, ABHD3, IRX6, PMEL, FSTL4, PGR, BST1, F13A1, RSPO4, NR0B1, ARL4C, CHDH, DUSP4, ACAA1, CYP3A5, DNAJC12, CSF3R, DERA, GTSF1, APOC3, ACLY, CDHR1, FABP4, FGG, NUDT1, NRAP, ACOT12, STX19, C20orf173, RBP4, F7, LRRC52, NCAPD2, FANCL, SIAH3, SLC35F2, AMER2, CDCA2, PTPRR, ARL11, SELENOI, BIRC5, ANO5, SULT1C3, PDE6H, CCK, CYP4F11, NHLH2, CA13, SPP2, IL21R, SOX21, F2RL1, RIF1, C21orf58, CBLN1, INIP, GLRB, CENPO, KIF23, RAB39A, ADH1C, ACOD1, LHCGR, CAT, CKS1B, GRIP1, CLCN5, FANCF, MYL10, KCTD8, MUSK, C8B, IL17A, SLC7A9, TRIM36, GSTK1, FABP6, A1CF, NR3C2, KRT24, HBE1, ATP5F1E, NASP, ITGBL1, GDF15, SLC16A14, MLNR, CYBB, SNAP23, MYOM1, LIPG, TMEM59, SCN3B, NPY5R, SLC25A16, SFN, CYB5R2, CENPK, PPY, MZB1, CIP2A, IL2RA, CADM3, TRH, BTN3A3, MIMS2, PISD, CLDN1, SFRP1, BCHE, ACTN2, SLC31A1, TECRL, CDCA7L, LY86, TSPO2, SEMA5A, PRLH, SH3BGR, SLC4A1, CPE, SLC2A5, LACTB2, GABRB2, DRC3, CDC37, EDF1, CHTF8, CLSPN, BRIX1, SLC6A14, CRH, FANCB, ROS1, CAPN14, BCAS1, TGM2, TFEC, HORMAD2, COLQ, KMO, CDR2, FABP1, CAB39L, TMEM125, BARX1, CKAP2, SLC19A3, PLCD4, RNASE6, GREM2, ALDOB, PER2, C11orf52, SKIDA1, MELK, MYOM2, LPGAT1, ADAMTS15, CYP3A4, MELTF, GDPD2, LMNB2, HPGD, CENPW, BMP3, SLC15A2, TM4SF4, RFC3, NUSAP1, TIMD4, TRAIP, LRRC75B, MS4A4A, UNC5D, TMPRSS11D, MIS12, NMS, GRIN2B, KRT40, IL4I1, STARD4, MARVELD3, KLF15, SURF6, TMEM144, CER1, NOX5, RRM2, MGST2, KCNJ16, SIRPA, ANKS4B, SLAMF8, PLAA, GSG1L2, SLC67A1, PLCXD3, SLC11A1, FOXM1, ABCG2, CPEB1, CD14, SLC10A2, JCHAIN, EDA2R, ID3, CIDEC, TMEM45A, NAPEPLD, SH2D1A, RD3, C1QL2, MEF2B, DCTN3, PDZK1IP1, C1QC, WWP1, ANXA13, SLC7A5, PIMREG, ACKR4, TCHP, BCO1, MC5R, FBXO8, RGCC, TNMD, RBP2, NCAPH, KLHDC7A, PLA2G5, SLC3A1, MCM6, DPF3, GSDME, TNFRSF13B, AQP12A, KIF18A, TRPM8, FOXJ1, ASCL2, IL17RD, MMP1, CRIP1, CHST9, MAT1A, HEXB, TRIP13, ADCYAP1R1, MYBPC1, SCN3A, AGR3, HDC, C4orf17, SRP19, GHRH, HK2, GRIK1, EPHB3, DAO, CLTRN, HINT3, DPYS, MAOB, SLITRK4, NAAA, GNPDA1, LUZP2, SFXN1, MAP3K15, STING1, CENPP, ELOVL4, OSGIN1, GPX2, ACKR2, SAT1, SLC15A1, VDR, CDO1, DNAJC9, HMGB2, SRFBP1, ODF2, CDK1, KCNQ1, ESM1, ALDH1A1, SFR1, DENND5B, CALB2, TRPM3, FBP1, PIK3C3, MME, IQCM, GLUL, LIX1, POU3F4, CCL5, EREG, CHMP4C, KCNMB4, ATP6V0D2, CENPM, FOXD1, PTGR1, SLC7A11, ALDH1A2, ARB2A, RRM1, WNT7B, FETUB, B4GALNT4, SYT13, TERF1, CARTPT, KCNC4, IL17F, CYP4V2, TCFL5, EGR2, RASL11A, DIO1, ARHGEF39, TOP2A, MT4, TP53I3, PADI3, SLC9A3, RAX, DDC, VEGFD, IDH1, ZPBP, NMRK2, GUCY2C, ARHGAP11B, DPP4, ASIC5, GCK, CDC6, MCPH1, DEPDC1B, CDC45, DOK6, CD274, FAXDC2, RNPEP, KY, IRF5, MRPL33, HDHD2, PEPD, FGB, SOCS1, CHRDL2, HCLS1, FOXD2, ABCB1, GALNT13, SLC6A4, FADS2, DEPDC1, TYMS, FAXC, MANEAL, PMP22, SLC27A6, GRP, TFF3, RBKS, PCK1, MIXL1, APOA1, SLC13A2, ALDH7A1, DMRTA2, FABP7, SLC9A2, TMEFF1, CEP112, MAD2L1, ETNPPL, PLIN4, PRKG2, MAD2L1BP, CACNA1B, ROPN1L, S100A12, NRSN1, P2RY4, ADGRG7, SLC6A13, STMP1, KLKB1, ARID5A, STX3, GUCA2B, TFRC, GC, SGPL1, TCP11, MTHFD2, SLC1A6, APOBEC2, LMNB1, LEAP2, SLC1A1, PATL2, SLC46A3, SPC25, PLA2G12B, HAPLN1, KIF2C, ABCC3, CLCA2, CCL26, LRP8, CENPT, BATF3, ECT2, PLS1, GYS2, SHH, NCAPG, MMP10, GNG11, TMC2, CFC1, POLA2, NEDD4L, NRG4, NPM3, COL8A1, GPR85, CAPN9, SCD, RGS19, KCND3, DGAT2, SH3BP2, LMBRD1, HEY2, MCM3, RALGPS1, ASS1, CA10, MSX1, FGFBP1, FAM185A, PTMA, CRYGS, SMIM18, SMPDL3B, PLIN2, NICOL1, HS3ST4, RAMP3, KIF11, TENM3, BLVRA, SCP2, BUB1B, SH2D4A, INHBB, TASL, CD72, SCN5A, MPP1, RAB38, FFAR4, EDN2, TAC1, UHRF1, SLC5A11, RAB40B, CABP1, APOA4, HSPD1, PLA2G6, ALPK3, MED18, HHIP, LRRC71, GRIA4, STX11, PTTG2, CYP2W1, MOG, GJB2, MAP3K7CL, RFK, CRYBA1, SCARB1, CHAC1, COL9A1, CENPH, C1R, FTCD, PDK4, SLC5A1, GCSH, SLC24A2, LIN28B, AOAH, CDC25A, COL9A2, GLYCTK, RALY, SLC1A2, PRTG, EOMES, SLC51A, DTWD2, LYRM7, CCBE1, CYP2D6, APPL1, C7, CENPI, SAR1B, RSAD2, MRTO4, VIP, NOX4, SOCS3, ST6GALNAC1, CIDEA, CCL4, IDUA, SLC16A9, FANCA, CPA5, TBX20, CDA, HINT2, KCNA3, DNM1, G6PC1, SLC25A34, ARHGAP19, RAD51, CKMT1B, BUB1, CTLA4, ACVR1C, OPRM1, KIF20A, CCL20, TMEM61, TMEM86A, HNF4A, SDR42E2, POU6F2, STRA6, IAPP, TIFA, ALX4, NPM1, CDC14A, ADRA2A, SLC6A20, CYB5A, SMPD3, PIGR, MYLK2, HBA1, PTK6, ACADL, GSTT1, MYBL2, EGFLAM, SEC14L3, GK2, RTN4R, MTFR2, VRTN, CYBRD1, CCNE2, AGT, CFAP90, F2, MTTP, TLCD4, CRYBB3, CCNA1, PKP1, TAFA4, FOXL2, UPP1, TMSB15B, TMEM35B, ABCD2, LIG1, CCN2, TBC1D24, GAL, DRD1, LRRC58, MAFF, GRM7, BRINP3, LCT, TENM1, OCEL1, PLK3, CHST6, PI15, P4HA3, GCGR, GDPD1, HYPK, CDKN3, NTS, MTAP, WNT5B, TESMIN, SOAT1, TMPPE, PLK1, ACMSD, TST, RNF157, ABAT, TARS1, DPYD, RLN3, KHK, MAL, SLC5A7, CARNS1, PGRMC1, GPR15, OSBPL1A, ENTPD5, KPNA2, GABRR3, GDPD4, LRAT, LPL, C1QB, IFFO2, ISL1, ETV4, MRPS30, BMX, NUF2, CXCL13, KIF18B, AATF, CA4, KRT14, CD79B, LECT2, SCRT2, SLC46A1, MPL, LY6E, UBE2U, TNFRSF13C, CLEC5A, FLRT3, CHGA, SPIC, PER3, PROKR1, KCNA6, SLC16A8, SPINK5, MFAP1, GPAT3, CYP2C18, CEPT1, SNRPF, FAM8A1, CXCL14, SLC25A1, TMEM252, MALRD1, ALDH2, ALAS1, PDCD1, ST6GALNAC3, CITED4, FGF9, TTR, SLC27A2, SPP1, RBP1, RDH10, AK6, PBK, CCNB3, SDR16C5, RPL23, HSD17B3, KCNJ11, ITGB3BP, CPPED1, VSTM2L, FANCI, TOMM5, SLC17A5, SCUBE1, GLRX, PKIB, C12orf57, NGEF, PDCD1LG2, FAH, ALDH3A2, STAT1, SYT2, ACER1, MYRFL, SGO1, TMEM37, SLBP, P2RX5, EFHC2, TMEM151B, INCENP, IGFBP1, SORD, NUCLEOLIN, HMGB3, FASN, EMB, PRXL2A, COL18A1, ALDOC, CCR8, CALB1, CENPU, CNP, HADH, GSTM2, TENT5D, TMOD1, TUBB, GRAMD1C, DAW1, HSD17B13, FEN1, HGF, GABRB3, HAUS1, CAPRIN2, SOX9, ABCG8, CRLF2, C15orf62, ACTBL2, SLC1A7, SLC22A15, CISD3, FNDC5, PKP2, SLC25A48, ST6GALNAC5, HSD3B7, FABP5, HEXA, REEP6, FSHR, CYP26B1, THEMIS2, AICDA, BDH2, SLC13A1, C1S, ANPEP, USP2, TICRR, SPATA4, GREM1, NPY2R, TMIGD1, P2RY6, CLEC3B, AAMDC, NFASC, ANKDD1B, TUBA3E, SRL, GDF9, CENPL, LGI1, UTP3, CARD10, MEST, DMC1, GBE1, PSAT1, NRG1, ERCC8, SCCPDH, PPWD1, FNIP2, KNSTRN, CYP24A1, ITIH2, CENPN, TFCP2, ZDHHC9, HSD17B4, SSRP1, NQO1, ACE, S100B, CRLF1, KRT222, IL12B, DIAPH3, LPAR3, C1QTNF8, LYZ, CCNB1, DPEP1, RASGRF2, SCN2A, NIPSNAP1, OTP, EPB42, SLC6A12, PPP1R1A, AGMAT, NPTN, ST6GAL2, TMEM65, CDK2, IMPG2, BLM, XKRX, BARD1, ZP4, FBXO25, AGTR1, MAB21L4, AHCYL2, SLC35F5, NTMT2, SERPINB5, RTP2, KLHL38, FOCAD, PHOSPHO1, RORB, MMP9, LGALSL, APOB, DNA2, CADM2, NR1I3, FMR1NB, BCAT1, RGP1, IL22, GINS1, VCAM1, SLC39A11, P2RX1, PIF1, THY1, WDHD1, ENTPD3, HELLS, P2RX2, CHIA, FABP2, TMEM175, TXNDC12, SPTSSB, CRAT, ENPP1, VWC2L, LMX1B, RPS27L, GPR160, LRRC19, CDCA3, NDC80, DAB1, BEND4, SMIM5, FGF16, MEIG1, MCM5, SLC2A2, HTR1E, NPY4R, CDHR3, DESI1, TUBAL3, POU2AF1, OSR2, ADRA1D, CYP46A1, NEK2, THRSP, PLEKHB2, CKS2, BAMBI, SP8, TPX2, F10, ARHGAP36, WDR41, TPM4, BPIFB3, MRPL20, SMC4, KRT17, MLKL, HOXB1, FRMD1, SRD5A2, SSTR5, LIPI, P2RY12, GHRL, CYP11A1, MT-ND3, OPRL1, PDE1B, LSM7, GRM8, SMOC1, SLC38A8, RPE65, GIP, GPT2, CDC20, ID4, MYB, SMC2, WDR36, AGMO, ANGPT1, ETV5, TTC39B, MTNR1A, FRMD5, CNDP1, TRPC7, HPGDS, RRM2B, ARL14, KRT13, ADORA1, RHOG, CAPN8, PTAFR, ABCC8, C6, SCT, CCNA2, TOGARAM2, RPL17, RPL22, GRM1, CA2, TMC1, GRAMD2B, TBR1, CXCR5, TFCP2L1, BRCA1, TCF7, KCNJ4, CLIC5, ALYREF, SDSL, CTNNA3, ACOT11, ATP8B1, KCNJ5, FRMPD2, FANCD2OS, IL21, PCDH8, PHLDA2, ZCCHC9, BAIAP2, TEKT2, RAD52, PAX5, CEBPB, HTR1A, PXDC1, GAS2L3, PNN, KCNK5, RARRES1, LCP1, WNT2B, G0S2, C1QBP, ANKLE1, MATN2, ADGRD2, SLC6A9, CD226, TNFSF8, GABBR2, BDKRB2, CENPF, DHFR, ACOX1, EDN3, TGM4, TNFRSF8, FAM162B, PRAP1

Column: mmc4.xlsx-Baseline-CON_vs_Anti-IL-10_Diet-Gene_Name
Genes (15): EGFLAM, MRPS30, CDO1, AK6, DCTN3, ZCCHC9, RGP1, HDHD2, MED18, DHFR, GTSF1, RPL17, INIP, HINT2, ALDH7A1

Column: mmc4.xlsx-Peak_-_None_vs_EM-Gene_Name
Genes (695): EMB, LRRC19, IDH1, SLC7A5, SPP1, HEY2, EDF1, IL12B, AGMAT, MCPH1, LEAP2, GNPDA1, IL21, CRLF1, SAR1B, FSTL4, PLEKHB2, TOP2A, IMPG2, SLBP, FASN, CYP24A1, ROS1, NOS2, IL17RD, BUB1B, DMRTA2, TMEM37, CYBRD1, IL4I1, ADGRG7, PSAT1, FOXL2, KCNJ16, SELENOI, DENND5B, OSGIN1, RBKS, RAD52, RRM2B, FANCB, SLC2A2, ATP8B1, CRYBB3, GRAMD2B, SLC3A1, PEPD, KRT40, SPATA4, BCAS1, VEGFD, MMP10, PHLDA2, TBC1D24, COL9A1, P2RX1, UCN3, CSF3R, CITED4, DGAT2, HELLS, GDPD2, PGRMC1, APOA4, MAT1A, BLVRA, NDC80, CDCA7L, HPGD, ACAA1, GSTM2, ASIC5, TMEM175, LY6E, UBE2U, ASCL2, CYP4V2, DRD1, CLCN5, SPTSSB, ETV4, KNSTRN, TENM3, KLHDC7A, KIF18B, TERF1, F7, DUSP4, CPE, MGST2, SMC4, UNC5D, HEXA, COL9A2, NAAA, DERA, TNFRSF13B, SLC7A11, BMP3, HSD17B3, GSTT1, AMER2, DCXR, WDHD1, ACKR4, FABP1, EDN3, STRA6, FLRT3, SLC16A14, MELK, KCNK5, ABCG2, BMX, SFRP1, APOBEC2, SMPD3, MMP1, HMGB2, CPEB1, GPR15, EDN2, KRT222, KIF4B, GLUL, CAT, SLC9A3, FOXJ1, SFXN1, CCL20, BCHE, HSD17B4, KHK, PROKR1, NCAPH, MID1, SLC7A9, TMEM59, CTLA4, RALY, MIS12, CARD10, POU6F2, CKAP2, LCT, CRIP1, CA2, TUBB, PBK, SLC13A1, ARHGAP36, C15orf62, RHOG, FETUB, PRKG2, DAO, MARVELD3, CYSTM1, RHOV, ALAS1, CHIA, SLC31A1, RSAD2, RTP2, GYS2, NAPEPLD, SOX9, MYBL2, LRAT, MAOB, TRPM8, TMEM65, SLC6A20, FABP6, ID3, TMEM61, GSTK1, AGR3, CXCL13, AAMDC, KCND3, TLCD4, RASL11A, CYP2D6, CAPRIN2, MMP9, PDE1B, RAX, ALDH1A1, NTMT2, LIG1, AGT, C7, MTTP, SLC16A3, ESM1, NCAPD2, IL17F, DNM1, ANKS4B, NOX4, SLC1A6, TUBA3E, TIFA, CLEC3B, SMOC1, CDK2, PJVK, SLC46A1, RLN3, RORB, GPR160, C1QB, GRIP1, SOCS1, SMIM5, MAFF, MYL10, CDR2, ACLY, PDK4, USP2, SLC6A13, UHRF1, PRC1, NR1I3, TCP11, TST, TRAIP, GPX2, SOAT1, THRSP, CHAC1, CENPL, FOXD1, DIAPH3, TFCP2L1, APOB, HDC, APOC3, TUBAL3, MCM5, SLC51A, IFFO2, PTK6, CENPO, PXDC1, LRRC58, AOAH, HHIP, KIF23, EGR2, CCL26, CCBE1, GABRR3, KLHL38, MT-ND3, PI15, ITIH2, CHRDL2, MTHFD2, FNDC5, PLS1, ANXA13, GTSE1, CCL5, TM4SF4, SLC11A1, NR0B1, RPS27L, MAP3K15, ARHGEF39, CDC6, MTNR1A, NMRK2, MALRD1, ENTPD3, FAXC, SCN5A, LPGAT1, AXDND1, HADH, RNF157, ABCC3, ACER1, MMP7, CHTF8, SCT, HSD3B7, C1QTNF8, PLK1, HBA1, SLC27A6, F2, TPX2, CHST9, P4HA3, DDTL, CNDP1, OSBPL1A, SLC19A3, SLC4A4, TBR1, IGFBP1, HK2, SLC67A1, PRXL2A, GABRB2, IGF2BP3, ETV5, ACSBG2, BPIFB3, STMP1, JCHAIN, TMEM252, MCM3, HSD17B13, FBP1, PLIN4, SYT2, C11orf52, PATL2, RTN4R, SLC25A48, CLSPN, OPRM1, GAS2L3, PGR, PTGR1, SPP2, ALDOC, CALB1, DPP4, KPNA2, RNPEP, TMIGD1, CCR8, FAM8A1, IQCM, TNFRSF13C, CXCL14, BAMBI, ASS1, SALL3, SLC46A3, BST1, TMEM86A, MYBPC1, KIF11, SLC5A11, SLC1A2, HTR1A, SPIC, LPL, FGB, NIPSNAP1, ZPBP, ABAT, SLC17A5, ENPP1, TRIP13, SDSL, KCNJ5, SHH, NEK2, DPEP1, CRAT, BIRC5, CAPN8, P2RY6, LIN28B, ALPK3, ABHD3, ACOT11, FBXO25, ECT2, SMC2, SOCS3, ACE, CCN2, SFN, NRG1, MIMS2, PRAP1, NGEF, MANEAL, ST6GALNAC5, KIF20A, CPA5, CDA, GUCA2B, NRG4, SMPDL3B, GK2, ADORA1, IAPP, BAIAP2, GPR142, EDA2R, SLC9A2, POLA2, TOX3, SLC6A12, BATF3, CDKN3, CHGA, CHST6, KLKB1, PADI3, G6PC1, NMS, ZP4, KCNJ4, RRM1, DRC3, PLA2G12B, GPR85, MYRFL, SAT1, TICRR, NUDT1, LECT2, A1CF, SLC34A2, CYB5A, ACTBL2, TNFSF8, CLIC5, TCF7, HEXB, SLC1A7, DDC, MYOM1, LACTB2, CHMP4C, TMC2, NHLH2, ANO5, POU2AF1, MELTF, GLRX, CYP11A1, LGALSL, CLCA2, PPARA, SPINK5, TRH, ABCD2, CDC45, CCL4, PIGR, SNAP23, GCK, DMC1, BLM, CENPA, GHRH, ATP6V0D2, HS3ST4, SP8, SGO1, PLK3, DIO1, FBXO8, S100A12, MAD2L1, IL17A, PHOSPHO1, RBP1, CYP2C18, FOXD2, CENPF, DAW1, SEC14L3, GDPD4, CCNB3, KCNA3, RD3, CA9, SGPL1, KPNB1, NPM3, ENTPD5, BEND4, CDCA3, GPAT3, NRAP, STAT1, CIDEA, SLC35F2, SLC6A9, ALDH2, DESI1, SIRPA, HGF, AMN, ADH1C, ACSL1, LMNB2, MYLK2, SLC25A16, MYOM2, GUCY2C, GRAMD1C, SLC5A1, GINS1, RPE65, GC, FANCF, C8B, CEPT1, FANCI, GIP, ETNPPL, RARRES1, GSDME, STX3, CAPN9, PKP2, FABP2, RSPO4, FEN1, SH2D4A, TXNDC12, ADCYAP1R1, PAX5, ABCB1, RBP2, MAP3K7CL, VRTN, PDZK1IP1, MEIG1, DPF3, TAC1, TTR, LIPG, CBR3, SOX21, CADM2, PIF1, FAXDC2, HBE1, FGF16, ABCG8, SLAMF8, IGLL1, CXCR5, ALDH3A2, SCN3B, MEF2B, C4orf17, MAB21L4, NTS, ITGBL1, MEST, ACADL, ARL4C, BUB1, LPAR3, ACMSD, IRF5, MYB, GDF9, RALGPS1, EPHB3, C6, SORD, IL2RA, MINAR1, CYB5R2, ACOD1, HESX1, C1QC, CKS1B, SCARB1, SLC25A34, BARD1, STX11, CENPI, NUSAP1, CIDEC, FTCD, ACOX1, SLC1A1, HNF4A, SLC2A5, RGCC, AGMO, TMPRSS11D, FRMPD2, TMEFF1, TINAG, LRP8, MLKL, P2RX2, NQO1, CCNA2, CCK, FOXM1, HINT3, IL21R, CYP46A1, FGFBP1, MC5R, ANKLE1, INCENP, CISD3, GDPD1, FAM185A, WNT5B, TMEM35B, ADRA2A, LGI1, BDH2, SCCPDH, MSX1, ADAMTS15, B4GALNT4, CPPED1, COL18A1, GABRB3, SCP2, GPT2, HORMAD2, REEP6, GREM2, CLDN1, FADS2, CCNA1, CYP3A5, SLC15A1, THY1, MZB1, MME, ACOT12, TIMD4, IL10, SULT1C3, BRCA1, FABP5, DAB1, SUCNR1, SEMA5A, EFHC2, S100B, BDKRB2, KY, WWP1, SDR16C5, PPY, ARID5A, F13A1, DNA2, UPP1, CD14, FGF9, RGS19, SCRT2, PTPRR, APOA1, ARHGAP19, SLC27A2, FAM162B, GDF15, SLC25A1, TRIM36, RRM2, GREM1, POU3F4, BCO1, MAD2L1BP, SLC6A4, ANPEP, SH3BP2, RIF1, STING1, CNP, SSRP1, TMEM144, HAPLN1, TAFA4, TMEM45A, SLC16A9, RASGRF2, LIPI, ALDOB, TMPPE, SCD, CYP4F11, KIF2C, CAB39L, DEPDC1, COL8A1, TFCP2, PCK1

Column: mmc4.xlsx-Peak_-_None_vs_NE-Gene_Name
Genes (498): ARID5A, SLC4A1, C11orf52, PKIB, ACOD1, BDKRB2, TMEM86A, UCN3, SLC16A9, CTLA4, P2RX1, GPX2, SPATA4, TRIM36, ETV5, MAT1A, HSD17B13, C1R, ACTN2, EPHB3, ST6GAL2, MEF2B, CENPW, PRKG2, HK2, TNFSF8, KCNJ11, CYB5A, F7, TCP11, LRP8, SGPL1, C7, GIP, SCRT2, CD14, PDE1B, ASCL2, HELLS, SOX9, SUCNR1, CLCN5, SP8, MIS12, TUBB, TERF1, SLC7A9, CRLF2, MAB21L4, SLAMF8, MARVELD3, BRCA1, DAW1, ARHGAP19, CLSPN, SMPDL3B, CRLF1, FETUB, CISD3, DRD1, ADRA2A, TMEM252, CYP11A1, RPE65, BARD1, SLC25A1, IGLL1, EGR2, CCL4, CKS1B, RALY, LEAP2, DPEP1, LRRC19, RRM1, CRYBB3, SORD, DGAT2, TMEM65, AMN, RHAG, FABP2, C8B, ALDH2, ELOVL4, PLIN2, ITIH2, KCNJ16, FTCD, LGI1, LMNB2, HDC, STING1, TMPPE, APPL1, TMEM144, TAFA4, PSAT1, NPM3, COL18A1, IL10, TMEFF1, UPP1, MAP3K7CL, GSTT1, ACKR4, MYLK2, SEMA5A, TOX3, CCNA2, CPA5, ACAA1, CXCL13, CHIA, PBK, SLC1A7, HESX1, TMC2, CPE, CENPA, SMIM5, IGF2BP3, SMC4, MMP10, EDN2, STX11, B4GALNT4, RSPO4, TIFA, CYP3A5, EPB42, TM4SF4, SLC6A4, TMEM175, C1QB, SLBP, ETNPPL, MMP7, AGMO, BUB1, ARL14, STAT1, CALB1, IL17F, S100B, AGMAT, DPP4, SDR16C5, CYP4F11, GPT2, KLHDC7A, PATL2, HMGB2, HPGD, HTR1A, TMEM35B, GK2, TRPC7, MC5R, SFN, NCAPH, SLC27A6, DIAPH3, SLC11A1, HORMAD2, LPL, RORB, TMEM37, PHLDA2, SMC2, USP2, TOGARAM2, MMP9, KPNA2, TMIGD1, MYOM2, CHRDL2, CDA, POU6F2, SLC2A2, GDF15, TUBAL3, DNA2, SLC7A5, SLC13A1, FADS2, CENPO, IL17A, ESM1, MATN2, PRC1, FOXL2, ATP8B1, ALX4, CENPL, ALDOB, KCND3, SOCS3, SOCS1, SIRPA, MSX1, KCNJ5, IL2RA, IRF5, SLC27A2, P2RY6, FGB, LRRC58, PXDC1, TMEM45A, GPR142, GABRB3, IL4I1, OTP, TLCD4, HHIP, CKAP2, VIP, RHOG, RASGRF2, PLK1, GPR85, KCNA3, RPS27L, CAB39L, CCL26, TINAG, PKP2, FABP1, ANPEP, FEN1, LIPI, MID1, LUZP2, FAXC, P2RX2, RTN4R, CRAT, GABRR3, PIGR, PRAP1, NMRK2, PCK1, ABHD3, CYP2W1, DUSP4, CENPI, SULT1C3, IL21R, KRT13, NUDT1, SCN5A, MME, SCARB1, NOX4, INCENP, SLC35F2, MALRD1, KIF18B, VRTN, IGFBP1, SLC25A34, ABCG8, ACTBL2, HBE1, EDN3, TAC1, PEPD, BIRC5, ARHGEF39, MYBPC1, NOX5, NRAP, FANCI, ACMSD, PROKR1, BPIFB3, ABAT, FRMPD2, CDCA3, FOXJ1, HEXA, NPY5R, ST6GALNAC5, EFHC2, APOA1, LY6E, ABCC8, GLRX, ECT2, RALGPS1, HBA1, TTR, SLC5A11, IFFO2, NRG4, CAPN8, COL8A1, BDH2, WNT5B, THY1, IL21, SLC1A6, TIMD4, POU3F4, TMEM61, SCT, AGR3, DIO1, KMO, PLA2G12B, HSD17B4, DDC, G6PC1, NAAA, PGR, FGF16, KNSTRN, RGCC, P4HA3, DEPDC1, ENTPD3, TCHP, CD226, CHAC1, S100A12, PRLH, NOS2, SPP1, KLKB1, CENPF, PLCD4, CCK, SH3BP2, COL9A1, ALDH1A1, LCT, EMB, DRC3, DDTL, MOG, GYS2, BATF3, AGT, FAM185A, GHRL, BCHE, APOB, TRPM3, KIF4B, CCL20, GRAMD2B, DAO, CAPN9, MYBL2, ASIC5, PHOSPHO1, SDSL, CAT, GINS1, NDC80, ACE, TRAIP, LRAT, LIPG, BLM, MANEAL, FSHR, IL17RD, SCN3B, CNP, PGRMC1, GAS2L3, LY86, KCNQ1, CIDEA, PLIN4, GLUL, ALPK3, SLC10A2, RD3, SPINK5, BMX, GAL, HSD3B7, BAMBI, RRM2, SLC3A1, SGO1, CYBRD1, NUSAP1, BMP3, NGEF, CDHR3, MS4A4A, THEMIS2, GABRB2, GSDME, SLC17A5, ASS1, KIF2C, CA13, HINT3, TRIP13, IAPP, CYSTM1, CENPH, GDF9, RNASE6, ATP6V0D2, CYP2D6, KHK, BCO1, ANO5, GTSE1, BEND4, SLC15A1, JCHAIN, KIF23, MCM3, FGFBP1, PPY, MINAR1, MAOB, ADGRG7, DNM1, SLC1A1, NEK2, C4orf17, SCD, LIG1, HADH, C15orf62, RSAD2, ADH1C, IL12B, TRPM8, C1QC, RASL11A, THRSP, CCNB3, REEP6, TPX2, CYP4V2, KIF11, SLC5A1, FOXM1, CRH, SLC16A14, NRG1, KCTD8, SLC46A3, OSBPL1A, SAT1, TOP2A, GPR15, ETV4, BUB1B, HGF, TGM2, STX3, GUCA2B, HSD17B3, CDC6, CYP2C18, AOAH, MYL10, DCXR, DAB1, KIF20A, MYB, SLC51A, SLC25A16, DMRTA2, ADAMTS15, SCN3A, SLC2A5, CIDEC, CSF3R, FBP1, WWP1, CYB5R2, TBR1, FABP5, ACER1, MYOM1, ANKLE1, UBE2U, WNT7B, C6, MTHFD2, KRT17, ACOT12, TCFL5, SLC25A48, CADM2, ADORA1, FSTL4
